Source: Rummagene, which extracts columns of genes from supplementary tables. Genes are given as human symbols even where the study used another organism, and not in the table's order.

Genes (8): BAG3 VDAC1 ATG16L1 PKM TOMM20 TFEB GABARAPL1 LAMP2
Column: genes-15-01027.nxml-Table_1-Gene_Symbol

Paper: PMC11354206
